Paper: PMC7900587
Gene lists read by software from the paper's tables and supplementary files (Rummagene). Names were converted to human gene symbols, whatever the organism studied; row order is not kept.

Column: SCT3-10-441-s009.docx-1-Gene_Sequence
Caption: of the dogs from which the cell lines were derived are detailed in Table **S1**  TABLE S1 Breed, age and sex of canine individuals per cell line. TABLE S2. List of primers used for qRT‐PCR. TABLE S3. List of antibodies used for immunofluorescence  Click here for additional data file
Genes (5): BSG GAPDH NANOG POU5F1 SOX2

Column: SCT3-10-441-s009.docx-2-Antigen_target
Genes (7): AFP GFAP KDR NANOG POU5F1 SOX2 VIM

Column: SCT3-10-441.nxml--Candidate_FC
Caption: and cESC. The proposed Candidate FC and FO gene barriers are shown in Table **1**  Candidate reprogramming barrier genesACANADGRL2AVPR1AB3GAT2BCL2CTSCDCTDSG3GMPSGNAQLIPCNOX3PNPLA1PSEN1SIRT5SLC7A1SPINK5TACR1TACR3
Genes (18): ADGRE1 ALCAM ANGPT1 BCAN BCL2L1 BMPR1B CAV1 CCL17 COMMD1 CPT1A CRYBA1 DAG1 DDX39B DKK3 DPT EIF3L FBN1 GHR

Column: SCT3-10-441.nxml--Candidate_FO
Genes (19): GUSB HIPK2 HMGA1 HRAS IL2RA JUP KCNMB1 KDR LEPR MAPK1 MAPT MMP11 NDRG1 NFKB1 NUDT3 PDX1 PLCE1 PPARG PPP3CA

Column: SCT3-10-441.nxml--Unnamed_2
Genes (19): PRKDC PSMB7 QKI RAB10 RAB22A RBM12 RECK RETREG1 SERPINE1 SERPINH1 SLC6A2 SMAD3 SREBF1 STK38L SULF1 UBE2N UNK VEGFA XYLT1

Column: SCT3-10-441.nxml--Unnamed_3
Genes (19): ACAN ADGRL2 AVPR1A B3GAT2 BCL2 CTSC DCT DSG3 GMPS GNAQ LIPC NOX3 PNPLA1 PSEN1 SIRT5 SLC7A1 SPINK5 TACR1 TACR3
